Gene lists read by software from the paper's tables and supplementary files (Rummagene). Names were converted to human gene symbols, whatever the organism studied; row order is not kept.

Genes (5): ATP5PF, F2, F3, F7, F5
Column: v1.xml-Table_1-Unnamed_0; v1.xml-Table_1-Unnamed_6; v1.xml-Table_3-Runs

Paper: PMC13512269
